Gene lists read by software from the paper's tables and supplementary files (Rummagene). Names were converted to human gene symbols, whatever the organism studied; row order is not kept.

Genes (7): ADGRL3, AGTR2, CHRM5, GPR37, GNRHR, MC2R, ADGRL2
Column: v1.xml-Table_1-TOP_GPCR_change_FA_vs_AA

Paper: PMC2679220
